Source: Rummagene, which extracts columns of genes from supplementary tables. Genes are given as human symbols even where the study used another organism, and not in the table's order.

Genes (6): TBK1, GAPDH, BPI, IL6, MEF2C, TRAF3
Column: ijbsv16p0904.nxml--Gene_ID
Caption: Joint analysis identified **5**  The list of the correlations (“+” means up regulated and “-” means down regualed)HBADSERPINE2CATHL2ADSSLDHB

Paper: PMC7053331
